Paper: PMC10685454
Source: Rummagene, which extracts columns of genes from supplementary tables. Genes are given as human symbols even where the study used another organism, and not in the table's order.

Column: ci3c00950.nxml--symbol
Caption: diseases, such as Alzheimer’s disease.62 Detailed information about these variations can be found in **Tables 6**  Detailed Information on 12 Pathogenic GOF/LOF VariationsaDICER1PTENCDKN2ASCN5AGABRA1KCNH2KCNQ1RET
Genes (8): GABRA1 SCN5A RET DICER1 KCNH2 CDKN2A KCNQ1 PTEN
